Paper: PMC9307320 (part 3 of 25)
Source: Rummagene, which extracts columns of genes from supplementary tables. Genes are given as human symbols even where the study used another organism, and not in the table's order.

Column: si_table_6_ddac043.xlsx-choriocapillaris-ensembl_id
Caption: (n = 10) and neovascular AMD (n = 2) donors across all cell populations (**Supplementary Material, Table S6**)  Click here for additional data file
Genes (1753): A2M, AAK1, ABCB1, ABCG2, ABHD17A, ABHD2, ABHD5, ABI2, ACAP2, ACIN1, ACKR1, ACKR3, ACSL3, ACSL4, ACTB, ACTG1, ACTN1, ACTN4, ACTR2, ACTR3, ACVRL1, ADAM10, ADAM15, ADAMTS1, ADAMTS9, ADAR, ADCY4, ADD1, ADGRF5, ADGRG1, ADGRG6, ADGRL2, ADGRL4, ADIPOR2, ADIRF, ADM, AFAP1, AFDN, AFF1, AFF4, AGO3, AHI1, AHNAK, AKAP12, AKAP13, AKAP9, AKT3, ALCAM, ALDH2, ALPL, AMD1, ANAPC16, ANGPTL4, ANKH, ANKRD10, ANKRD11, ANKRD12, ANKRD17, ANKRD37, ANKRD50, ANP32B, ANP32E, ANXA11, ANXA2, ANXA5, ANXA7, AP2B1, AP2M1, APBB2, APLP2, APOL1, APOL6, APOLD1, APP, APPL1, ARAP3, ARF1, ARF4, ARGLU1, ARHGAP18, ARHGAP26, ARHGAP29, ARHGDIA, ARHGDIB, ARHGEF12, ARID1B, ARID4B, ARID5A, ARIH1, ARL2, ARL4A, ARL5B, ARL6IP1, ARL6IP5, ARLN, ARMCX3, ARPC1B, ARPC2, ARPC3, ARPC5, ARPP19, ARRDC3, ASAH1, ASAP1, ASH1L, ASXL1, ATF3, ATF4, ATF7IP, ATL3, ATOX1, ATP1A1, ATP1B3, ATP2A2, ATP2B4, ATP5F1A, ATP5F1B, ATP5F1C, ATP5F1D, ATP5F1E, ATP5IF1, ATP5MC2, ATP5MC3, ATP5ME, ATP5MG, ATP5MJ, ATP5MK, ATP5PD, ATP5PF, ATP5PO, ATP6AP2, ATP6V0B, ATP6V0E1, ATP6V1G1, ATP8B1, ATRAID, ATRX, B2M, B4GALT1, B4GALT5, BACH1, BAG3, BAMBI, BAZ1A, BAZ1B, BAZ2A, BAZ2B, BBLN, BBX, BCAM, BCAP29, BCAP31, BCL2L1, BCL3, BCLAF1, BDP1, BEX3, BEX4, BEX5, BHLHE40, BIRC3, BIRC6, BLTP1, BMPR2, BNIP2, BNIP3L, BOD1L1, BPTF, BRAF, BRD10, BRD2, BRD4, BRI3, BRK1, BRWD1, BSG, BST2, BTBD7, BTF3, BTG1, BTG2, BTNL9, BZW1, C11orf58, C11orf96, C12orf57, C19orf53, C5orf24, C6orf62, CA2, CA4, CALCOCO2, CALCRL, CALD1, CALM1, CALM2, CALR, CALU, CAMSAP2, CAMTA1, CANX, CAP1, CAPN2, CAPNS1, CAPZA2, CAPZB, CARD8, CARHSP1, CASKIN2, CAST, CAV1, CAV2, CAVIN1, CAVIN2, CBX3, CCAR1, CCDC186, CCDC47, CCDC50, CCDC68, CCDC71L, CCDC85B, CCDC88A, CCL14, CCL2, CCL23, CCM2L, CCN1, CCN2, CCND1, CCNI, CCNL1, CCNL2, CCNY, CCSER2, CD14, CD151, CD200, CD226, CD34, CD46, CD52, CD55, CD59, CD63, CD74, CD81, CD9, CD93, CD99, CDC37, CDC42, CDC42BPA, CDC42BPB, CDC42EP4, CDC50A, CDH5, CDK13, CDK17, CDKN1A, CDKN1B, CDKN1C, CDV3, CEBPB, CEBPD, CEBPZ, CELF1, CEMIP2, CEP350, CERT1, CETP, CFDP1, CFH, CFL1, CFLAR, CGGBP1, CHCHD2, CHD1, CHD2, CHD4, CHD9, CHMP2A, CHMP3, CHMP5, CHST15, CHSY1, CHURC1, CIRBP, CLDN5, CLEC14A, CLEC2B, CLEC3B, CLIC1, CLIC2, CLIC4, CLIP1, CLK1, CLSTN1, CLTA, CLTC, CLU, CMIP, CMPK1, CNBP, CNN3, CNOT2, CNOT6L, CNOT8, COL18A1, COL4A1, COL4A2, COL8A1, COMMD6, COPS9, COTL1, COX17, COX4I1, COX5B, COX6A1, COX6B1, COX6C, COX7A1, COX7A2, COX7B, COX7C, COX8A, COXFA4, CP, CPD, CPE, CPEB4, CPNE3, CPQ, CPT1A, CREBRF, CRHBP, CRIM1, CRIP2, CRK, CRYBG3, CSDE1, CSNK1A1, CSNK1E, CSRNP1, CSRP1, CSRP2, CST3, CSTB, CTNNA1, CTNNAL1, CTNNB1, CTNND1, CTSB, CTSC, CTSD, CTSH, CTSL, CTSO, CTTN, CTTNBP2NL, CUL3, CWF19L2, CX3CL1, CXCL1, CXCL12, CXCL2, CXCL3, CXCL8, CYB5A, CYB5R3, CYBA, CYCS, CYP1B1, CYP26B1, CYP4B1, CYTH1, CYYR1, DAB2, DAD1, DAZAP2, DBI, DDHD1, DDIT3, DDIT4, DDX17, DDX18, DDX21, DDX24, DDX3X, DDX46, DDX5, DDX6, DEK, DELE1, DEPP1, DGKE, DGKH, DHRS7, DHX36, DIPK2B, DLC1, DLG1, DLL1, DNAJA1, DNAJB1, DNAJB14, DNAJB4, DNAJB6, DNAJB9, DNAJC1, DNAJC10, DNAJC15, DNAJC3, DNAJC8, DNASE1L3, DNMT1, DOCK6, DOCK9, DPYSL2, DRD4, DST, DSTN, DUSP1, DUSP23, DUSP5, DUSP6, DUT, DYNC1H1, DYNC1I2, DYNC1LI2, DYNC2I1, DYNLL1, DYNLRB1, DYSF, ECE1, ECHDC2, ECSCR, EDF1, EDNRB, EEA1, EEF1A1, EEF1B2, EEF1D, EEF2, EFCAB14, EFEMP1, EFNA1, EFNB1, EFNB2, EGFL7, EGR1, EHD4, EID1, EIF1, EIF1AX, EIF1B, EIF2AK2, EIF2S2, EIF3A, EIF3E, EIF3F, EIF3G, EIF3H, EIF3I, EIF3J, EIF3K, EIF4A2, EIF4A3, EIF4B, EIF4G1, EIF4G2, EIF4G3, EIF4H, EIF5, EIF5A, EIF5B, ELF1, ELF2, ELK3, ELK4, ELOB, ELOC, EMCN, EML1, EMP1, EMP2, EMP3, ENDOD1, ENG, ENO1, ENSA, ENTPD1, ENY2, EPAS1, EPB41L2, EPB41L4A, EPC1, EPHB4, EPHX1, EPS8, ERAP2, ERBIN, ERG, ERH, ERLEC1, ERO1A, ESAM, ESYT2, ETS1, ETS2, EVA1B, EWSR1, EXOC3L2, EZR, F8, FAM120A, FAM133B, FAM177A1, FAM241A, FAM3C, FAU, FCGRT, FCHO2, FDPS, FERMT2, FEZ2, FGFR1, FGFR1OP2, FIS1, FKBP1A, FKBP2, FKBP5, FKBP9, FLI1, FLNB, FLOT1, FLRT2, FLT1, FLT4, FLVCR2, FMO2, FNBP4, FNDC3A, FNIP2, FOS, FOSB, FOSL2, FOXC1, FOXF2, FOXN3, FOXO1, FOXO3, FOXP1, FRY, FRYL, FSCN1, FTH1, FTL, FUS, FXR1, FXYD5, FXYD6, FYN, FZD4, G3BP1, G3BP2, GABARAPL1, GABARAPL2, GADD45A, GADD45B, GAPDH, GARRE1, GAS6, GASK1B, GATAD1, GBP4, GCC2, GGNBP2, GGT5, GHITM, GIMAP1, GIMAP4, GIMAP7, GIMAP8, GINM1, GJA1, GLG1, GLS, GLUL, GMFG, GNA11, GNAI2, GNAI3, GNAQ, GNAS, GNB1, GNB2, GNB4, GNG11, GNG5, GNS, GOLGA4, GOLGB1, GOLIM4, GOLM1, GPBP1, GPX4, GRB10, GRINA, GRN, GSE1, GSN, GSTO1, GSTP1, GTF2I, GUK1, GYPC, H1-10, H2AZ1, H2AZ2, H3-3A, H3-3B, H4C3, HACD3, HADHA, HADHB, HAPSTR1, HBEGF, HBP1, HDAC7, HDGFL3, HDLBP, HECTD1, HEG1, HERPUD1, HES1, HEXIM1, HIC1, HIF3A, HINT1, HIPK2, HIPK3, HLA-A, HLA-B, HLA-C, HLA-DMA, HLA-DPA1, HLA-DPB1, HLA-DQA1, HLA-DQB1, HLA-DRA, HLA-DRB1, HLA-DRB5, HLA-E, HLA-F, HMBOX1, HMGB1, HMGB2, HMGN1, HMGN2, HMGN3, HNRNPA0, HNRNPA1, HNRNPA2B1, HNRNPA3, HNRNPAB, HNRNPC, HNRNPD, HNRNPDL, HNRNPF, HNRNPH1, HNRNPH3, HNRNPK, HNRNPM, HNRNPR, HNRNPU, HOOK3, HP1BP3, HPCAL1, HSBP1, HSD17B12, HSP90AA1, HSP90AB1, HSP90B1, HSPA12B, HSPA1A, HSPA1B, HSPA5, HSPA8, HSPB1, HSPD1, HSPE1, HSPG2, HSPH1, HTRA1, HYAL2, ICAM1, ICAM2, ICAM4, ID1, ID2, ID3, IDI1, IER2, IER3, IER5, IER5L, IFI16, IFI27, IFI44L, IFI6, IFITM1, IFITM2, IFITM3, IFNAR1, IFNGR1, IFRD1, IGFBP4, IGFBP5, IGFBP6, IGFBP7, IHH, IK, IL13RA1, IL33R, IL4R, IL6ST, IL7R, INSIG1, INSR, INTS6, IQGAP1, IRAK3, IRF1, IRF2BP2, ISCU, ISG15, IST1, ITGA1, ITGA10, ITGA5, ITGA6, ITGB1, ITGB4, ITIH5, ITM2A, ITM2B, ITPR2, ITPRID2, ITPRIP, ITSN2, IVNS1ABP, JAG1, JAK1, JAM2, JCAD, JMJD1C, JUN, JUNB, JUND, KANK3, KANSL1, KAT6A, KBTBD2, KCTD12, KDELR1, KDELR2, KDM5A, KDM6B, KDR, KDSR, KHDRBS1, KIDINS220, KIF5B, KLF10, KLF2, KLF4, KLF6, KLF7, KLF9, KLHL24, KMT2A, KMT2C, KMT2E, KPNA4, KPNB1, KRAS, KRT10, KRT19, KRTCAP2, KTN1, LAMA5, LAMB2, LAMP1, LAMP2, LAMTOR4, LAMTOR5, LAP3, LAPTM4A, LARS1, LBH, LDB2, LDHA, LDLR, LEPR, LEPROT, LGALS1, LGALS3, LHFPL6, LIFR, LIMA1, LIMCH1, LIMS1, LIMS2, LITAF, LMAN1, LMAN2, LMNA, LMO2, LMO4, LPAR6, LPP, LRATD1, LRG1, LRP11, LRP5, LRPAP1, LRRC32, LRRC8A, LRRFIP1, LTBP3, LUC7L3, LUZP1, LY6E, LYST, MACF1, MACROH2A1, MAF, MAFF, MAGI1, MAGT1, MAN1A1, MAP1LC3B, MAP3K11, MAP4, MAP4K4, MARCHF6, MARCHF7, MARCKS, MARCKSL1, MAST4, MAT2A, MBD2, MBNL1, MBNL2, MCAM, MCF2L, MCL1, MDM2, MECP2, MED13, MED13L, MEF2A, MEF2C, MESD, METAP2, METRNL, MGAT1, MGAT4A, MGP, MGST2, MGST3, MIDEAS, MIDN, MIER1, MIF, MINDY2, MKLN1, MKNK2, MLKL, MLLT6, MMRN1, MMRN2, MOB1A, MORF4L1, MORF4L2, MPHOSPH8, MPZL2, MRFAP1, MRPL33, MRTFB, MSI2, MSN, MT1X, MT2A, MTCH1, MTDH, MTPN, MTSS1, MTUS1, MXD4, MYCBP2, MYCT1, MYH9, MYL12A, MYL12B, MYL6, MYLIP, MYO10, MYO6, MZT2B, N4BP2L2, NAA10, NAA38, NACA, NAMPT, NAP1L1, NASP, NBDY, NCKAP1, NCOA1, NCOA3, NCOA7, NCOR1, NDFIP1, NDRG1, NDUFA1, NDUFA11, NDUFA12, NDUFA2, NDUFA3, NDUFA8, NDUFB1, NDUFB10, NDUFB2, NDUFB4, NDUFB8, NDUFC1, NDUFC2, NDUFS5, NDUFS6, NECTIN2, NEDD4, NEDD8, NEDD9, NEMF, NES, NF1, NFAT5, NFE2L1, NFE2L2, NFIA, NFIB, NFIC, NFKBIA, NFKBIZ, NHERF2, NIPBL, NKTR, NME3, NNMT, NOL7, NONO, NOP10, NOP53, NOP56, NOS3, NOSTRIN, NOTCH1, NOTCH4, NPC2, NPDC1, NPM1, NQO1, NR2F2, NR4A1, NR4A2, NRIP1, NRP1, NRP2, NSA2, NSD3, NSRP1, NUAK1, NUB1, NUCB1, NUCB2, NUCKS1, NUCLEOLIN, NUDT3, NUDT4, NUFIP2, NUMA1, NUMB, OAZ1, OCIAD1, ODF2L, OGA, OS9, OSMR, OST4, P2RY1, P4HB, PA2G4, PABPC1, PAFAH1B1, PAIP2, PAK2, PAM, PAPOLA, PARK7, PARP14, PAXX, PBX1, PCBP1, PCBP2, PCDH1, PCDH10, PCDH12, PCDH17, PCF11, PCGF2, PCM1, PCMTD1, PCNP, PDCD4, PDCD6IP, PDE2A, PDE4B, PDE8A, PDIA3, PDIA5, PDIA6, PDK4, PDLIM1, PDLIM5, PDS5B, PEA15, PEBP1, PECAM1, PELI1, PER1, PFDN2, PFDN5, PFN1, PGK1, PGRMC1, PHACTR2, PHACTR4, PHC2, PHF20L1, PHF3, PHIP, PHKB, PIAS1, PICALM, PIEZO1, PIK3C2A, PIK3R1, PIK3R3, PIM3, PINK1, PITPNB, PJA2, PKHD1L1, PKM, PKN1, PKN2, PKP4, PLAAT3, PLAT, PLCG2, PLEKHA1, PLIN2, PLK2, PLK3, PLPP1, PLPP3, PLS3, PLSCR1, PLSCR4, PLVAP, PLXNA2, PLXND1, PMAIP1, PMP22, PNISR, PNN, PNP, PNPLA2, PNRC1, PNRC2, PODXL, POGZ, POLK, POLR2A, POLR2L, POMP, PON2, PPA1, PPDPF, PPFIBP1, PPIA, PPIB, PPIG, PPP1CB, PPP1R10, PPP1R12A, PPP1R15A, PPP2CB, PPP2R5E, PRCP, PRDM1, PRDX1, PRDX2, PRDX5, PRDX6, PREX1, PREX2, PRKAR1A, PRKAR2A, PRKCH, PRKD3, PRKDC, PRMT1, PROCR, PRP4K, PRPF38B, PRPF40A, PRRC2C, PRSS23, PRX, PRXL2A, PSAP, PSIP1, PSMA1, PSMA3, PSMA7, PSMB1, PSMB3, PSMB4, PSMB8, PSMB9, PSME1, PSME2, PTBP1, PTBP3, PTGDS, PTGES3, PTGS2, PTMA, PTMS, PTP4A2, PTPN1, PTPN12, PTPRA, PTPRB, PTPRG, PTPRM, PTTG1IP, PUM1, PUM2, PURA, PURB, PXN, QKI, RAB11A, RAB13, RAB14, RAB1A, RAB21, RAB2A, RAB5A, RAB5C, RAB7A, RABAC1, RAC1, RACK1, RAD21, RAD23A, RALGAPA1, RAMP2, RAMP3, RAN, RANBP2, RAP1A, RAP1B, RAPGEF1, RAPGEF2, RAPGEF3, RAPGEF5, RAPH1, RASAL2, RASIP1, RB1CC1, RBBP6, RBM17, RBM25, RBM26, RBM3, RBM39, RBM5, RBM6, RBM8A, RBMS1, RBMS2, RBMS3, RBMX, RBP7, RBX1, RCN2, RDH10, RDX, REEP3, REEP5, REL, RERE, RESF1, REV3L, RFC1, RGCC, RGL2, RHEB, RHOA, RHOB, RHOC, RIF1, RILPL2, RIOK3, RIPOR1, RNASE1, RND1, RND3, RNF13, RNF144B, RNF145, RNF19A, RNF213, RO60, ROBO4, ROCK1, ROCK2, ROMO1, RPGR, RPL10, RPL10A, RPL11, RPL12, RPL13, RPL13A, RPL14, RPL15, RPL17, RPL18, RPL18A, RPL19, RPL21, RPL22, RPL23, RPL23A, RPL24, RPL26, RPL27, RPL27A, RPL28, RPL29, RPL3, RPL30, RPL31, RPL32, RPL34, RPL35, RPL35A, RPL36, RPL36A, RPL36AL, RPL37, RPL37A, RPL38, RPL39, RPL4, RPL41, RPL5, RPL6, RPL7, RPL7A, RPL8, RPL9, RPLP0, RPLP1, RPLP2, RPN1, RPN2, RPS10, RPS11, RPS12, RPS13, RPS14, RPS15, RPS15A, RPS16, RPS17, RPS18, RPS19, RPS2, RPS20, RPS21, RPS23, RPS24, RPS25, RPS26, RPS27, RPS27A, RPS27L, RPS28, RPS29, RPS3, RPS3A, RPS4X, RPS5, RPS6, RPS6KA3, RPS7, RPS8, RPS9, RPSA, RRAS, RRBP1, RSF1, RSRC2, RSRP1, RTF1, RTN4, RTRAF, RUNX1T1, RWDD1, RYBP, S100A10, S100A11, S100A13, S100A16, S100A6, S1PR1, SAP18, SAR1A, SARAF, SASH1, SAT1, SAV1, SBDS, SCAF11, SCARB2, SCARF1, SCN1B, SCP2, SCT, SDCBP, SEC11A, SEC14L1, SEC31A, SEC61B, SEC61G, SEC62, SEC63, SECISBP2L, SELE, SELENOF, SELENOH, SELENOK, SELENOM, SELENOP, SELENOS, SELENOW, SELP, SEM1, SEMA3A, SEMA3F, SEMA6A, SEMA6B, SENP6, SEPTIN10, SEPTIN2, SEPTIN6, SEPTIN7, SEPTIN9, SERBP1, SERF2, SERINC1, SERINC3, SERP1, SERPINB1, SERPINB6, SERPINH1, SERTAD1, SET, SETD2, SETD5, SETX, SF1, SF3B1, SF3B2, SF3B6, SFPQ, SGK1, SH3BGRL, SH3BGRL2, SH3BGRL3, SH3BP5, SH3GLB1, SHANK3, SHC1, SHC2, SHE, SHPRH, SHROOM1, SHROOM4, SIVA1, SIX3, SKI, SKIL, SKP1, SLC12A2, SLC14A1, SLC20A1, SLC25A3, SLC25A37, SLC25A5, SLC25A6, SLC2A1, SLC2A3, SLC38A2, SLC3A2, SLC44A1, SLC44A2, SLC6A6, SLCO2A1, SLFN11, SLFN5, SLK, SLTM, SMAD2, SMAD5, SMAD6, SMAD7, SMARCA2, SMARCA5, SMC6, SMCHD1, SMG1, SMTN, SNAI1, SNCG, SNRK, SNRNP70, SNRPB, SNRPD2, SNRPF, SNRPG, SNTB2, SNU13, SNX3, SNX6, SOCS2, SOCS3, SOD1, SON, SORBS2, SOS1, SOX18, SOX4, SOX7, SP100, SPAG9, SPARC, SPARCL1, SPART, SPCS1, SPCS2, SPCS3, SPEN, SPG7, SPNS2, SPPL2A, SPRY4, SPTAN1, SPTBN1, SQSTM1, SREK1, SRGN, SRI, SRP14, SRP9, SRPK2, SRPX, SRRM1, SRRM2, SRSF10, SRSF11, SRSF2, SRSF3, SRSF4, SRSF5, SRSF7, SRSF9, SSB, SSR1, SSR2, SSR3, SSR4, ST13, ST3GAL1, ST6GALNAC3, STAG2, STARD8, STAT3, STAU1, STC1, STIM2, STING1, STOM, STX12, SUB1, SULF2, SULT1B1, SUMO1, SUMO2, SUN1, SUZ12, SWAP70, SYF2, SYNCRIP, SYNE1, SYNE2, SYNGR2, SYNPO, SYPL1, TACC1, TAF1D, TAF7, TAGLN2, TAMALIN, TAOK1, TAP1, TAP2, TAPBP, TAX1BP1, TBC1D15, TBCA, TBL1XR1, TCEA1, TCEAL4, TCEAL9, TCF25, TCF4, TCIM, TCN2, TCP1, TEK, TERF2IP, TFPI, TGFB1, TGFBR2, TGFBR3, TGM2, TGOLN2, THBD, THOC2, THRAP3, TIA1, TIAL1, TIE1, TIMP1, TIMP2, TIMP3, TINAGL1, TJP1, TLE5, TLN1, TLR4, TM4SF1, TM4SF18, TM9SF2, TM9SF3, TMA7, TMBIM4, TMBIM6, TMCO1, TMED10, TMED9, TMEM109, TMEM123, TMEM14C, TMEM150C, TMEM165, TMEM204, TMEM219, TMEM230, TMEM245, TMEM258, TMEM259, TMEM47, TMEM50A, TMEM59, TMEM88, TMOD3, TMSB10, TMSB4X, TMT1A, TNFAIP2, TNFAIP3, TNFRSF10D, TNFRSF1A, TNFSF10, TNPO1, TNRC6A, TNRC6B, TNS1, TNS2, TOB1, TOMM20, TOMM7, TOP1, TPI1, TPM1, TPM3, TPM4, TPR, TPST2, TPT1, TRA2A, TRA2B, TRAM1, TRIB1, TRIM38, TRIM44, TRIM56, TRIOBP, TRIP11, TRIP12, TRIR, TRMT112, TSC22D1, TSC22D2, TSC22D3, TSPAN12, TSPAN14, TSPAN18, TSPAN4, TSPO, TTC3, TUBA1B, TUBB, TUBB4B, TUT4, TXN, TXNIP, TYMP, U2SURP, UACA, UBA52, UBB, UBC, UBE2B, UBE2D3, UBE2G2, UBE2H, UBE2J1, UBE2S, UBL3, UBL5, UBR5, UBXN1, UBXN4, UFM1, UGCG, UPF2, UPF3A, UPP1, UQCR11, UQCRB, UQCRH, UQCRQ, USP34, USP53, USP8, UTRN, VAMP2, VAMP5, VAMP8, VAPA, VAT1, VCAM1, VCP, VGLL4, VIM, VMP1, VPS13C, VPS28, VSIR, VWA1, VWF, WAC, WARS1, WASF2, WDR83OS, WNK1, WSB1, WTAP, WWTR1, XAF1, XBP1, XIAP, XRCC5, XRCC6, XRN1, YBX1, YBX3, YES1, YME1L1, YPEL5, YTHDC1, YWHAB, YWHAE, YWHAG, YWHAH, YWHAQ, YWHAZ, YY1, ZBTB16, ZBTB20, ZBTB38, ZBTB7A, ZC3H13, ZC3H15, ZC3HAV1, ZEB1, ZFAND5, ZFC3H1, ZFHX3, ZFP36, ZFP36L1, ZFP36L2, ZKSCAN1, ZMAT3, ZMIZ1, ZNF207, ZNF292, ZNF451, ZNF503, ZNF638, ZNF644, ZNHIT1, ZRANB2

Column: si_table_6_ddac043.xlsx-dendritic-gene
Caption: (n = 10) and neovascular AMD (n = 2) donors across all cell populations (**Supplementary Material, Table S6**)  Click here for additional data file
Genes (1253): A2M, AAK1, ABCA1, ABL2, ACSL1, ACSL3, ACTB, ACTG1, ACTR2, ACTR3, ADA2, ADAM28, ADAM9, ADAP2, ADM, AFF4, AGFG1, AGO2, AHNAK, AHR, AHSA1, AIF1, AKAP12, AKAP13, AKAP9, ALCAM, ALDH2, ALOX5AP, AMD1, ANKRD11, ANKRD12, ANKRD37, ANP32B, ANXA1, ANXA2, ANXA5, AP1B1, AP1S2, AP2M1, AP2S1, APLP2, APOE, APRT, AREG, ARF1, ARF4, ARF6, ARFGAP3, ARGLU1, ARHGAP18, ARHGDIA, ARHGDIB, ARHGEF2, ARID3A, ARID4B, ARIH1, ARL4A, ARL4C, ARL5B, ARL6IP1, ARL6IP5, ARL8B, ARPC1B, ARPC2, ARPC3, ARPC4, ARPC5, ARRB2, ARRDC3, ASAH1, ATF3, ATF4, ATF5, ATF6, ATF7IP2, ATP13A3, ATP1A1, ATP1B1, ATP1B3, ATP2A2, ATP2B1, ATP5F1B, ATP5F1D, ATP5F1E, ATP5IF1, ATP5MC2, ATP5MC3, ATP5ME, ATP5MF, ATP5MG, ATP5MJ, ATP5MK, ATP5PD, ATP6AP1, ATP6AP2, ATP6V0B, ATP6V0D1, ATP6V0E1, ATP6V1B2, ATP6V1F, ATP6V1G1, ATRX, AZIN1, B2M, B3GNT5, B4GALT1, BACH1, BAG3, BASP1, BAZ1A, BBLN, BBX, BCAS2, BCL2, BCL2A1, BCL3, BHLHE40, BHLHE41, BID, BIRC2, BIRC3, BLOC1S6, BLVRB, BMP2K, BNIP3L, BOD1L1, BRAF, BRD2, BRI3, BRK1, BST2, BTF3, BTG1, BTG2, BZW1, C11orf58, C12orf57, C1QA, C1QB, C1QC, C1orf162, C1orf56, C3AR1, C5AR1, C6orf62, CACYBP, CALM1, CALM2, CALR, CANX, CAP1, CAPG, CAPZA1, CAPZA2, CAPZB, CARD16, CASP1, CASP4, CAST, CCDC88A, CCL2, CCL20, CCL22, CCL3, CCL3L1, CCL4, CCL4L2, CCND2, CCNI, CCNL1, CCR7, CCRL2, CCT4, CD14, CD163, CD164, CD1C, CD300A, CD302, CD37, CD4, CD40, CD44, CD48, CD53, CD55, CD58, CD63, CD74, CD81, CD83, CD84, CD86, CD9, CD93, CD99, CDC37, CDC42, CDC42EP3, CDC42SE1, CDKN1A, CDV3, CEBPB, CEBPD, CELF2, CEMIP2, CEP170, CFD, CFL1, CFLAR, CHCHD10, CHCHD2, CHD1, CHD2, CHD4, CHML, CHMP1B, CHMP4B, CHORDC1, CHST11, CIRBP, CITED2, CKLF, CKS2, CLEC10A, CLEC2B, CLEC4E, CLEC7A, CLIC1, CLIC4, CLK1, CLTA, CLTC, CMTM6, CNBP, CNPY3, COMMD6, COPE, CORO1A, COTL1, COX17, COX4I1, COX5B, COX6A1, COX6B1, COX6C, COX7A2, COX7B, COX7C, COX8A, COXFA4, COXFA4L3, CPEB4, CPM, CPVL, CR1, CREG1, CREM, CSDE1, CSF1R, CSF2RA, CSGALNACT2, CSNK1A1, CSRNP1, CST3, CSTB, CTNNB1, CTSB, CTSC, CTSD, CTSH, CTSL, CTSS, CTSZ, CXCL1, CXCL16, CXCL2, CXCL3, CXCL8, CXCR4, CYBA, CYBB, CYCS, CYFIP1, CYLD, CYRIA, CYRIB, CYTH1, CYTIP, DAB2, DAZAP2, DBI, DDIT3, DDIT4, DDX17, DDX18, DDX21, DDX24, DDX3X, DDX3Y, DDX5, DEK, DENND4A, DNAJA1, DNAJA4, DNAJB1, DNAJB11, DNAJB4, DNAJB6, DNAJC3, DNAJC8, DNTTIP2, DOCK2, DOK2, DPYSL2, DRAM1, DRAP1, DSE, DUSP1, DUSP2, DUSP4, DUSP5, DUSP6, DYNC1H1, DYNLL1, EDEM1, EDF1, EEF1A1, EEF1B2, EEF1D, EEF2, EFHD2, EGR1, EGR3, EHD1, EIF1, EIF1AX, EIF1B, EIF2S2, EIF3A, EIF3E, EIF3F, EIF3G, EIF3H, EIF3J, EIF3K, EIF3L, EIF4A2, EIF4A3, EIF4B, EIF4E, EIF4G2, EIF5, ELF1, ELL2, ELOB, ELOC, ELOVL5, EMILIN2, EMP1, EMP3, ENO1, ENY2, EPB41L2, EPB41L3, EREG, ERN1, ERO1B, ERP29, ETF1, ETS2, ETV3, ETV6, EVI2B, EZR, F13A1, FABP5, FAM107B, FAM133B, FAM53C, FAU, FCER1A, FCER1G, FCGR1A, FCGR2A, FCGR2B, FCGR3A, FCGRT, FERMT3, FGD4, FGL2, FILIP1L, FKBP1A, FKBP2, FKBP4, FKBP5, FLNA, FNBP1, FNIP2, FOLR2, FOS, FOSB, FOSL2, FOXN3, FOXO3, FOXP1, FPR1, FRMD4B, FTH1, FTL, FUS, FXYD5, FYB1, G0S2, GADD45A, GADD45B, GAPDH, GBP1, GBP2, GDI2, GEM, GK, GLA, GLIPR1, GLRX, GLS, GLUL, GMFG, GNA13, GNAI2, GNAI3, GNAQ, GNAS, GNB1, GNB2, GNG5, GOLGA4, GOLGB1, GPAT3, GPBP1, GPR132, GPR183, GPR84, GPSM3, GPX4, GRB2, GRINA, GRN, GSN, GSTK1, GSTO1, GSTP1, GTF2B, GUK1, H1-10, H2AC25, H2AZ1, H2AZ2, H3-3A, H3-3B, H4C3, HADHA, HAPSTR1, HBEGF, HCLS1, HCST, HDLBP, HERPUD1, HES1, HES4, HEXA, HEXB, HEXIM1, HIF1A, HIGD2A, HINT1, HLA-A, HLA-B, HLA-C, HLA-DMA, HLA-DMB, HLA-DPA1, HLA-DPB1, HLA-DQA1, HLA-DQA2, HLA-DQB1, HLA-DRA, HLA-DRB1, HLA-DRB5, HLA-E, HMGB1, HMGB2, HMGN1, HMGN2, HMGN3, HMOX1, HNRNPA0, HNRNPA1, HNRNPA2B1, HNRNPA3, HNRNPAB, HNRNPC, HNRNPD, HNRNPDL, HNRNPF, HNRNPH1, HNRNPH3, HNRNPK, HNRNPM, HNRNPU, HSBP1, HSP90AA1, HSP90AB1, HSP90B1, HSPA1A, HSPA1B, HSPA5, HSPA6, HSPA8, HSPA9, HSPB1, HSPD1, HSPE1, HSPH1, ICAM1, ICAM4, ID2, IDI1, IER2, IER3, IER5, IFI16, IFI30, IFITM2, IFITM3, IFNGR1, IFNGR2, IFRD1, IGSF6, IL10RA, IL13RA1, IL18, IL1A, IL1B, IL1R1, IL1R2, IL1RN, IL23A, IL4I1, IL6R, INSIG1, INTS6, IQGAP1, IQGAP2, IRAK3, IRF1, IRF2BP2, IRF8, IRS2, ISG15, ISG20, ITGA5, ITGAX, ITGB1, ITGB2, ITM2B, ITPR2, IVNS1ABP, JAK1, JAML, JMJD1C, JOSD1, JUN, JUNB, JUND, KCTD12, KDM6B, KHDRBS1, KIF5B, KLF10, KLF2, KLF4, KLF6, KMO, KMT2C, KMT2E, KTN1, KYNU, LAIR1, LAMP1, LAMP2, LAMTOR4, LAP3, LAPTM4A, LAPTM5, LAT2, LCP1, LCP2, LDHA, LDHB, LDLRAD4, LGALS1, LGALS3, LGMN, LILRB2, LIMS1, LIPA, LITAF, LMNA, LPAR6, LPXN, LRP1, LRRFIP1, LSP1, LST1, LY6K, LY86, LY96, LYN, LYVE1, LYZ, M6PR, MACF1, MACROH2A1, MAF, MAFB, MAFF, MAFG, MALT1, MAN1A1, MANF, MAP1LC3B, MAP2K3, MAP3K2, MAP3K8, MAP4K4, MAPK6, MARCKS, MAT2A, MBNL1, MBP, MCL1, MEF2A, MEF2C, METRNL, MFSD1, MGAT1, MGP, MIDN, MKNK2, MMP19, MMP9, MNDA, MOB1A, MORF4L1, MORF4L2, MPEG1, MRC1, MRPL18, MRPS6, MS4A4A, MS4A6A, MS4A7, MSN, MSR1, MT-ATP6, MT-ATP8, MT-CO1, MT-CO2, MT-CO3, MT-CYB, MT-ND1, MT-ND2, MT-ND3, MT-ND4, MT-ND4L, MT-ND5, MT-ND6, MT2A, MTCH1, MTDH, MTPN, MXD1, MYADM, MYH9, MYL12A, MYL12B, MYL6, MYLIP, MYO5A, MYO9B, MZT2B, N4BP2L2, NABP1, NACA, NAIP, NAMPT, NAP1L1, NASP, NBN, NCKAP1L, NCOA4, NDUFA1, NDUFB1, NDUFB11, NDUFB2, NDUFB4, NEDD8, NEU1, NFAT5, NFE2L2, NFIL3, NFKB1, NFKB2, NFKBIA, NFKBID, NFKBIZ, NINJ1, NIPBL, NLRP3, NOP10, NOP53, NPC2, NPM1, NQO2, NR4A1, NR4A2, NR4A3, NRIP1, NRP1, NRP2, NSA2, NUCKS1, NUCLEOLIN, NUDC, NUFIP2, NUMB, OAZ1, OGFRL1, OLR1, OSBPL8, OSM, OST4, OTUD1, P2RX7, P4HA1, P4HB, PABPC1, PABPC4, PAK2, PAPOLA, PARK7, PARP14, PCBP1, PCBP2, PCF11, PCM1, PDCL3, PDE4A, PDE4B, PDE4DIP, PDGFB, PDIA3, PDIA4, PDIA6, PDK4, PEBP1, PELI1, PFDN5, PFKFB3, PFN1, PGK1, PHACTR1, PHLDA1, PHLDA2, PICALM, PIK3R1, PILRA, PIM3, PKIB, PKM, PLAU, PLAUR, PLCG2, PLD3, PLEK, PLEKHO1, PLIN2, PLK3, PLSCR1, PLTP, PLXDC2, PMAIP1, PNISR, PNP, PNPLA8, PNRC1, PNRC2, POLR2A, POLR2L, POMP, PPA1, PPDPF, PPIA, PPIB, PPIF, PPP1CB, PPP1R10, PPP1R12A, PPP1R14B, PPP1R15A, PPP1R15B, PPT1, PRDM1, PRDX1, PRDX5, PRDX6, PREX1, PRKAR1A, PRNP, PRPF38B, PRPF40A, PRRC2C, PSAP, PSMA7, PSME1, PSME2, PTEN, PTGER4, PTGES3, PTGS2, PTMA, PTMS, PTP4A2, PTPN1, PTPN2, PTPRC, PTPRE, PURB, PYCARD, QKI, RAB11FIP1, RAB1A, RAB20, RAB21, RAB31, RAB5C, RAB7A, RAC1, RACK1, RALA, RAN, RANBP2, RAP1A, RAP1B, RAP2B, RAPGEF1, RAPGEF2, RASGEF1B, RASGRP3, RASSF4, RASSF5, RB1, RBBP6, RBBP8, RBM25, RBM3, RBM39, RBM47, RBM8A, RBPJ, RCAN1, REL, REV3L, RGCC, RGS1, RGS10, RGS2, RHBDF2, RHEB, RHOA, RHOB, RHOF, RHOG, RHOQ, RILPL2, RIPK2, RNASE1, RNASE6, RNASET2, RNF13, RNF130, RNF144B, RNF149, RNF213, RNH1, ROCK1, RPL10, RPL10A, RPL11, RPL12, RPL13, RPL13A, RPL14, RPL15, RPL17, RPL18, RPL18A, RPL19, RPL21, RPL22, RPL22L1, RPL23, RPL23A, RPL24, RPL26, RPL27, RPL27A, RPL28, RPL29, RPL3, RPL30, RPL31, RPL32, RPL34, RPL35, RPL35A, RPL36, RPL36A, RPL36AL, RPL37, RPL37A, RPL38, RPL39, RPL4, RPL41, RPL5, RPL6, RPL7, RPL7A, RPL8, RPL9, RPLP0, RPLP1, RPLP2, RPS10, RPS11, RPS12, RPS13, RPS14, RPS15, RPS15A, RPS16, RPS17, RPS18, RPS19, RPS2, RPS20, RPS21, RPS23, RPS24, RPS25, RPS26, RPS27, RPS27A, RPS27L, RPS28, RPS29, RPS3, RPS3A, RPS4X, RPS5, RPS6, RPS7, RPS8, RPS9, RPSA, RRAD, RRBP1, RSRC2, RSRP1, RTN4, RUNX1, RYBP, S100A10, S100A11, S100A4, S100A6, S100A8, S100A9, SAMHD1, SAMSN1, SAP18, SAP30, SARAF, SAT1, SATB1, SAV1, SCAF11, SDC4, SDCBP, SDCCAG8, SDF2L1, SDS, SEC11A, SEC14L1, SEC22B, SEC61B, SEC61G, SEC62, SELENOK, SELENOP, SEM1, SEPTIN7, SERBP1, SERF2, SERINC1, SERP1, SERPINA1, SERPINB1, SERPINB9, SERTAD1, SESTD1, SET, SF3B1, SFPQ, SGK1, SH3BGRL, SH3BGRL3, SH3BP5, SH3KBP1, SIPA1L1, SKAP2, SKIL, SKP1, SLA, SLAMF7, SLC11A1, SLC16A10, SLC16A3, SLC1A3, SLC20A1, SLC25A3, SLC25A5, SLC25A6, SLC2A3, SLC38A2, SLC3A2, SLC43A3, SLC5A3, SLC7A5, SLC8A1, SLCO2B1, SMAP2, SMG1, SNRPB, SNRPD2, SNRPG, SNU13, SNX3, SNX6, SNX9, SOCS3, SOD1, SOD2, SON, SP100, SPAG9, SPCS2, SPCS3, SPI1, SPINT2, SQSTM1, SRGAP1, SRGN, SRP14, SRRM1, SRRM2, SRSF11, SRSF2, SRSF3, SRSF5, SRSF7, SSR1, SSR2, SSR3, SSR4, ST13, ST3GAL6, STAB1, STAG2, STAT3, STIP1, STK17B, STK4, STOM, STX11, STX4, SUB1, SUMO2, SYAP1, SYNGR2, SYNJ2, TACC1, TAF1D, TAF7, TAGAP, TAGLN2, TAMALIN, TANK, TAOK3, TAX1BP1, TBCA, TBXAS1, TCF25, TCF4, TCHH, TCOF1, TCP1, TENT5A, TET2, TEX14, TFRC, TGFB1, TGFBI, TGIF1, TGOLN2, THAP2, THBD, THBS1, THEMIS2, TIMP1, TIMP2, TIPARP, TKT, TLN1, TLR2, TMA7, TMBIM6, TMEM120B, TMEM123, TMEM14C, TMEM165, TMEM176B, TMEM258, TMEM59, TMSB10, TMSB4X, TNF, TNFAIP2, TNFAIP3, TNFAIP6, TNFAIP8, TNFRSF1B, TNFSF13B, TNFSF14, TNFSF9, TNIP3, TOMM20, TOMM7, TOP1, TPI1, TPM3, TPM4, TPP1, TPRA1, TPT1, TRA2A, TRA2B, TRAF1, TRIB1, TRIR, TRMT112, TSC22D2, TSC22D3, TSPO, TSPYL2, TUBA1A, TUBA1B, TUBA1C, TUBB, TUBB4B, TUT7, TXN, TXNIP, TYMP, TYROBP, UBA52, UBALD2, UBB, UBC, UBE2B, UBE2D3, UBE2S, UBL5, UBXN1, UBXN4, UCP2, UGCG, UPP1, UQCR10, UQCR11, UQCRB, UQCRH, UQCRQ, USP12, USP36, USP53, UTRN, UXT, VAMP8, VAPA, VASP, VCAN, VEGFA, VIM, VMO1, VMP1, VPS13C, VSIG4, VSIR, WAS, WDR45B, WIPF1, WNK1, WSB1, WTAP, XBP1, XRCC5, YBX1, YBX3, YME1L1, YPEL5, YWHAB, YWHAE, YWHAH, YWHAZ, ZBTB10, ZC3H12A, ZC3HAV1, ZEB2, ZFAND2A, ZFAND5, ZFHX3, ZFP36, ZFP36L1, ZFP36L2, ZFYVE16, ZNF207, ZNF267, ZNF331, ZNF706, ZSWIM6
